Paper: PMC8762113
Gene lists read by software from the paper's tables and supplementary files (Rummagene). Names were converted to human gene symbols, whatever the organism studied; row order is not kept.

Column: Table3.XLSX-Supplementary_Table_S3-Unnamed_2
Caption: Click here for additional data file
Genes (952): FHL1, PIK3R1, ERAP2, ITGAV, FOXR1, DPYS, SEMA3B, RNF213, TYROBP, THSD7B, CD93, RAPGEF4, GEN1, WARS1, DTL, ADAMDEC1, ADAMTS1, CD69, CLSTN2, MSMB, CASP8, PCDH12, OCLN, APOA1, F2, CXCL13, MTSS1, STAR, ACAD8, CD300E, RALGPS2, FTL, ANKS1A, ANKRD1, PTGIR, CENPE, ASNS, CORIN, CNP, EIF3M, STEAP3, ATP6V1C1, PARP12, MYCT1, CD40, COTL1, IGFALS, RNF157, DPP10, PLEKHA4, GPX3, KIF15, SLC16A12, CDCA3, CDCA7, ID3, SCUBE1, SLC7A11, TWIST1, LOXL4, HMGN2, TAP1, CILP, SLC16A7, TNFSF10, TSHR, IFI6, GALR1, ESM1, BCHE, PTPRT, PRRG4, RPL36A, MTURN, TFF2, TRIM26, PDE12, F5, ITGAX, TAP2, SMC2, SOCS1, KNL1, SAPCD1, PVALB, SEMA3D, NLRC5, CRYBB3, MAD2L2, GRAMD1B, PPEF1, DKK1, LMNA, HMGN5, CIBAR1, MYBPC3, CXCL8, ABO, KIF4A, PRIM1, SEMA3A, DNAAF4, TFR2, GALNT9, HSD17B1, LRP8, ATP5IF1, KIFC3, PSMB8, COBLL1, PHF11, LGALS9, TGM2, FMNL1, ARHGAP10, BRI3, RIGI, ADAD1, VWA5A, LAYN, STC1, LHX8, IGFBP6, RASIP1, ENPP5, CTSH, VCPIP1, EIF2S3, PIEZO2, IHH, CRABP2, ITGB8, COL15A1, SERTAD3, FLT4, PSAT1, CEP128, CDH5, CASP7, TMEM140, ADAR, FHL5, GLS, HAPLN1, SCN10A, PLXNC1, ANKH, C2, EPSTI1, IFIT5, ZNF839, MYOC, NSDHL, LGMN, FATE1, MSR1, DNAJC28, PADI6, TEKT1, CPXM2, TAPBP, CIP2A, LRP1B, LVRN, IMPDH2, IRF7, ARHGDIG, DHFR, CMPK2, PPDPF, CAPG, VNN2, KHNYN, CXCL14, NUSAP1, GTF2E1, SP110, SYK, NUF2, HMGB2, XRN2, MAN1A1, SLC60A1, ALX1, DNMT3B, LRRTM3, PENK, SLC25A40, CSPG4, TNC, SERPINF1, ELP2, STOML1, PYROXD2, DMBT1, SLC6A4, ORC1, PCSK1, EIF2AK2, TRIM68, CTSD, IFIT2, TENT5B, S100A2, RSPO1, DSP, NT5C3A, TSPAN2, AIG1, MEST, ANO6, RWDD1, PFKFB3, STK31, DTWD1, IDO1, UCK2, KIF11, HECW1, RNPC3, NPM1, LBH, CHN1, PODXL2, CD22, PLEKHA5, RTP4, COL8A2, LRRCC1, ADRA1A, TNFSF15, DIO1, GPX1, ZP4, ABCA10, UNC5B, IRF3, TGFBR2, SASH1, OPALIN, BAIAP2L1, DGKB, CLEC4F, KANK3, QPRT, PDGFC, KCNB2, IL1B, EZH2, HHAT, ERI2, RCAN1, PLSCR1, NTRK1, CLDN1, HVCN1, WFDC1, METTL22, RPL35, AGRN, FCN1, SLCO2B1, OAS2, GABRG1, NHSL1, GABRB3, NCAPG, GTSE1, NPR1, PAPPA, ENPP6, MMP14, HERC6, FOXS1, RBM43, ASRGL1, PLCXD2, TMIE, GLDC, AHCY, CHST1, JAM2, PTGER2, SBSPON, MEX3B, TIPE3, RNPEP, LPAR3, GRINA, RYR2, DHRS12, NGFR, ANP32E, MRPL17, EMC2, PIM1, KCNA4, TFCP2L1, NOTCH1, KRT18, RGMB, TMEM184C, SLC27A5, RGS22, DRAM1, MASP1, IRF6, LURAP1L, ARRDC3, GDF5, TMEM150C, BUB1B, HRCT1, HAVCR2, EIF1B, ATF3, GUCY1A1, TYMS, PHLDA1, RPS26, ILDR1, HMGA1, ANGPTL5, ZBTB16, BATF2, IFT22, NOTCH3, ISG15, MELTF, ADGRG6, FZD3, CLTA, KITLG, IL1RAPL1, BOLA3, C1QC, EPHA7, OLFML1, TRAF1, MFAP3L, MGARP, SERPINB5, NMT2, PRUNE2, TEKT3, IFT46, PDCD1LG2, MED21, FAT3, ASTL, PCDH17, TRPM4, F11R, SPAG16, POLM, ZFP36, JUP, FAM110A, GGCT, ROM1, NPTX2, CHAF1A, ABCB1, PHACTR3, DDIAS, LPCAT2, CDKN1A, MSH4, PSMF1, DPF3, SHISA3, BUB1, TRAFD1, MTUS1, ARMC12, HELQ, S1PR3, SERPINA5, CACNG5, AQP1, CXCL10, ATP10A, KCTD20, LSAMP, RGS4, EGFL7, C3, DENND6B, THEM6, TSPAN15, PTGER3, MOV10, C1R, DUSP26, SLC26A6, RRAGD, MMP1, TPMT, ASAP3, IL1R2, STARD10, SH3PXD2B, MYBPC2, FDXR, LMNB1, CYRIA, TTC39A, RELN, TMEM106A, NCAPG2, RAB31, KIF26B, ISG20, E2F7, CEP112, TCN2, PARP10, KCND3, RHBDL1, LDLR, NOL8, TRMT9B, C1QTNF5, TUBB, ATL3, DAAM2, GHSR, ZNF385B, CACNA1G, MKI67, MXI1, ARSB, PCLAF, TMPRSS2, RRM2, ECHDC1, CYSLTR1, RNASET2, RAD51AP1, HSD11B2, NXPE3, HOGA1, CCL17, GNG4, ASIP, PYGM, TDRD7, APCDD1, PSMB9, LRRC38, HNMT, IGF2BP2, LSM3, ALPL, NLRP14, MCM5, BCAT1, TENM1, FIBIN, AIMP1, ATP5F1D, HACD1, ACKR5, TINAGL1, FAM234A, NFAM1, MATN2, LARGE1, KIFC1, COL18A1, IFI44L, TNFSF13B, TRIM25, ZP3, PTGIS, ARHGAP11A, ASGR1, ADGRG3, PLA2R1, ABCC3, CMTM3, CGAS, EGFLAM, ACP2, PTK6, SERPINA6, HERC5, SERPINE1, DHX58, MCEMP1, UBA7, UPK1B, NEFM, OSMR, MYH15, GUCY1A2, SLITRK4, EHD3, RECQL4, CD36, TRIM4, ASH2L, GM2A, CDON, STAT2, SLC44A5, SGK1, PRTFDC1, CD244, CD44, ATP6V1G2, BAALC, PALD1, RNASEH2C, CKS2, PSMB10, SPICE1, ZNFX1, FBXO2, AOC3, MYO7A, MCM6, EZH1, AIF1L, MYO10, IFI44, ABCD1, SLC15A3, DEPTOR, NAALAD2, ANGPTL6, GABARAP, MEI4, LTBP2, PLAC8, ANGPT4, APRT, ZBP1, TM7SF2, CDC20, MYLK4, SHISA5, IL6R, RHBG, PFKFB4, E2F2, CNMD, LPP, TIPARP, CMTR1, GULP1, NAMPT, KCNB1, RASSF3, TAFA2, PARP9, FHOD1, CCL24, CDC42EP3, S100A4, IFI30, C1QTNF9, PRMT9, HS3ST5, WDR90, LRRN1, CLTRN, CENPK, FRZB, PLP2, HMGA2, SETD7, SCARB1, SLC7A8, DNASE1L3, SRP72, NEGR1, CMTR2, LNPEP, MYORG, ROR2, DHCR7, TCF23, ITGA5, SCLY, LYAR, CRB1, SELENOP, GPATCH11, ICAM1, CCN1, CSNK2A2, SRGN, TRANK1, DTX3L, RPL22, AGO2, CDK15, TRIM56, DAPP1, SFRP1, IFIH1, IRF9, C1QTNF3, DSN1, MUSK, ZNF469, KLHDC4, CLIC5, PDZRN4, GREM1, CMKLR2, SUSD1, MOS, IRF1, EVA1A, TRAM1L1, DDX25, CD1D, STAT1, ADAMTS3, SNED1, IGFBP4, ADAMTS15, EPHB2, ANP32B, FAM111B, IL20RA, THOC6, TIFA, TRIM38, PRDX2, VEGFA, MSLN, IFITM5, IFNG, CDK1, CDH19, ADAMTSL2, ITGB2, CDO1, SCN1B, CD8B, KCNE4, PTX3, RASSF8, ID2, LCP1, MAP3K6, NDRG4, GLDN, VSNL1, NCMAP, MMP13, TMEM205, RCBTB1, PNRC1, FAM228B, AVPR1A, JCHAIN, ABCG2, RNASEL, CENPT, CCND3, RIN2, RIMS2, ORC6, SUSD5, CRABP1, TMEM178A, JADE2, HK3, LIX1, FRMD4B, AK3, LRRC74A, COL9A3, CD274, GDF10, MSH2, MLKL, S100A8, CCL21, P2RY6, RASL12, SMOC2, RGS1, SCD, POLE3, ITGAM, ABCG8, KANK4, AASS, GJA5, LY6E, FANCG, CFB, NDST4, LHFPL3, MYL9, ARL4D, HMGCR, GKAP1, RIPPLY2, OGFR, TDRD3, CLSTN3, HOXB6, FAM3B, SLC25A51, GALNT14, TDRD1, SORCS2, S1PR2, DPT, CNDP1, FGL1, RBFA, PLAC9, MX1, EXO1, CLDN11, AGFG2, SERPING1, PSME2, DUSP1, ENPP3, CTSK, ANKRD24, LRRC28, SLC37A2, MIOX, PCDH9, CSF1, RASA3, SFR1, GPRC5C, LRATD2, TIMM9, USP18, BRINP3, STMN1, BOC, RPS27L, SHANK3, MALL, PCOLCE, MEDAG, DEFB112, UCP2, IL18R1, COL5A1, GATM, EHD4, BOLA1, AK5, SLC7A1, S100A12, CDC45, SLC11A1, RBM20, AQP9, MRPL3, CAPN5, CA2, RPL38, CADM1, PNPT1, RETN, RAB3C, PHACTR1, SERGEF, TACSTD2, CENPW, COL6A5, KIF20B, LPL, PODN, PGGHG, MAFB, LRRC32, TNFAIP6, ADAM15, MID1, SYT7, GADD45B, RPS20, WFDC2, COL8A1, PM20D1, KIF5C, ALDH4A1, VTI1B, GUCY1B1, CP, RSPO3, SQLE, CTSZ, RARRES1, PPP1R1B, LEPR, CDKN2AIP, MYOM3, XAF1, SERTAD1, TRIM21, HTR1B, SELENBP1, DUT, MAD2L1, ID1, UHRF1, DHTKD1, SVEP1, ZNF277, CHMP4C, EMID1, MRAP2, LY86, MFAP5, ICAM4, MRPL11, PI3, NOX4, LONRF3, MAPKAPK3, GRHL2, CNIH4, STARD4, DBI, RSAD2, SGCZ, C1S, SLC24A2, PIP5K1B, HMGCS1, ELAPOR1, RGN, SLC68A1, ADIRF, RPS12, IFIT3, PTGR2, INSL3, THSD7A, MIS18BP1, ERCC6L, MMP15, DHRS3, ADGRE3, PNMT, ERAP1, MSMO1, SUMO2, IFI35, PARP14, ADAMTS2, MAMDC2, TOP2A, RPS27, BRCA2, POFUT3, CASTOR1, RPS16, VRK1, PRSS35, CDH2, LGI4, VSIG1, RPL27, SPATS2L, RHOB, MMRN2, CCDC148, NPDC1, GADD45A, FOS, INSIG1, RAMP3, CPM, TTF2, HPGD, TLR3, AMOTL2, RNASE6, MRPL23, PRELP, SGCB, SLC1A6, TULP4, SLCO2A1, MMD2, PLXNA2, PRSS53, ELN, C3AR1, DLL1, PAM16, DUSP10, C7, RPL36, MARVELD2, SIGLEC1, REG4, SARDH, UEVLD, GPR39, BIRC5, NMI, TOM1L1, TREM2, MMP9, GPR174, CFI, ANKRD31, FAM20C, CTSC, ESF1, C1QB, EDNRB, AP1S2, FZD2, STAB1, ZC3HAV1, COL13A1, ANXA13, PML, MITF, MYO5B, SLC25A28, DDIT4, CNTN4, MVD, GLRB, SYT1, EYA1, CCT4, LGALS3BP, TMSB10, WNT16, B3GNT3, ADAMTSL4, UBE2L6, KIT, ADAMTSL3, JAKMIP1, DSCC1, CA4, ZGRF1, LYPD3, UNC45A, APOA2
